Paper: PMC5947564
Source: Rummagene, which extracts columns of genes from supplementary tables. Genes are given as human symbols even where the study used another organism, and not in the table's order.

Column: WRNA-9-na.nxml--RBP
Caption: sequence and structural homology of canonical RBDs have been informative (Gerstberger, Hafner, & Tuschl, 20**1**)  RNA binding domains, the target mRNAs and associated diseaseLARP1PABPTIA‐1/TIARPKRPTBFMR1NucleolinHuR
Genes (5): FMR1, PABPC1, PTBP1, EIF2AK2, LARP1
